Paper: PMC6834290
Source: Rummagene, which extracts columns of genes from supplementary tables. Genes are given as human symbols even where the study used another organism, and not in the table's order.

Column: pgen.1008466.s004.csv--A1; pgen.1008466.s004.csv--A1_ensembl
Caption: is essential compared to the cell lines where A1 is not essential (Fig 5B, **S4 Table**)  Putative synthetic lethal paralog pairs identified among the sometimes essential genes with their most sequence-similar paralog, along with: the raw t-test and FDR corrected p-values for differential expression, their protein sequence identity percentage, their mode of duplication, whether either paralog is a member of a protein complex, whether both paralogs are members of the same protein complex, and whether the synthetic lethality effect appears driven by copy number variation or nonsense mutations.(CSV)  Click here for additional data file
Genes (238): ACO2 ACTB ACTR1A ACTR3 ADSS2 AGPAT1 ANKRD11 ANKRD17 ANKRD24 AP1M1 ARF1 ARF4 ARHGAP23 ARHGAP45 ARHGEF7 ARID1B ARL4D ASF1B ATP2C1 ATP6V0A2 ATP6V1C1 B4GALT3 BCL2 BIRC2 BRD2 BTF3 CAB39 CAND1 CAP1 CCNB1 CCND1 CCND2 CCNE1 CCNL1 CDC25A CDC25B CDC50A CDK4 CDK6 CDK8 CDS2 CEP85 CEPT1 CFL1 CHCHD3 CHMP1A CHMP4B CORO1A COX6B1 CRK CSNK1D CTPS1 CYB5B CYFIP1 DDX21 DDX28 DDX39B DDX5 DENND4A DHX29 DMXL1 DNAJB11 DNAJC19 DPF2 DUSP4 DYNC1LI2 DYNLL1 DYNLT1 EAF1 EFR3A EIF1 ELAVL1 ELMO2 ELOVL1 ENO1 EPC1 EXTL1 FBN3 FBXW11 FDX1 FERMT1 FERMT2 FGD5 FGFR1 FIGNL1 FUBP1 GAB1 GABPB1 GAK GDI2 GFPT1 GNA11 GNG5 GRB2 GRINA GRK2 H1-4 H2AZ1 H2BC12 HARS2 HDAC1 HDAC2 HDAC4 HES2 HK2 HNRNPF HSP90AB1 HSPA8 HYCC2 IMPDH2 INTS6 IREB2 IRS1 IRS2 ITGA3 KHSRP KLHDC8A KRAS MAGOH MAN1A2 MBD3 MBNL1 MEF2D MIB1 MORF4L1 MTCH2 MYB MYBL2 MYCN MYH9 NABP2 NCKAP1 NCKAP1L NCOR1 NDE1 NFE2L1 NFKBIE NIPAL2 NMNAT1 NMT1 NSMCE4A NUDT16L1 NXT1 PABIR1 PAPSS1 PARD6B PARVA PBX2 PCGF3 PCYT1A PDCD6 PDS5B PFN1 PIAS1 PIK3CA PMM2 POC1A PPIH PPIL1 PPP1CC PPP2R2A PRDX1 PRKACA PRKAR1A PTDSS1 PTK2 PTPRU RAB10 RAB1B RAB5C RAC2 RARS2 RBM27 RHEB RHOA RIPK3 RMND5A ROCK1 RPL22L1 RPP25L RRAGA RRAGC RRP1 SAMD4B SAXO1 SCD SEC23B SEMA3F SFXN1 SHE SKAP1 SLC20A1 SLC25A28 SLC35A1 SLC7A1 SLC7A5 SMAD7 SMARCA2 SMARCA4 SMARCA5 SNAI2 SNAP23 SNRPA SNRPB2 SPTSSA SSH2 STAG1 STEAP2 STEAP3 STRIP1 STT3A STX4 STXBP3 TBL1XR1 TCF7L2 TGIF1 TIAL1 TIMM17A TMEM167A TRA2B TRIP6 TTC7A UAP1 UBE2D3 VAPA VPS26A VPS4A VPS4B VRK1 XYLT2 YBX1 YTHDF2 ZBTB17 ZFP36L1 ZFP36L2 ZNF217 ZNF574 ZNF687

Column: pgen.1008466.s004.csv--A2
Genes (234): ACO1 ACTG1 ACTR1B ACTR3B ADSS1 AGPAT2 ANKHD1 ANKRD12 AP1M2 ARF3 ARF5 ARHGAP21 ARHGAP29 ARHGEF6 ARID1A ARL4A ASF1A ATP2C2 ATP6V0A1 ATP6V1C2 B4GALT1 BCL2L1 BCL3 BIRC3 BRD3 BTF3L4 BTRC CAB39L CAND2 CAP2 CCNB2 CCND2 CCND3 CCNE2 CCNL2 CDC25A CDC25B CDC50B CDK19 CDK4 CDK6 CDS1 CEP85L CFL2 CHCHD6 CHMP1B CHMP4C CHPT1 CORO1B COX6B2 CRKL CSNK1E CTPS2 CYB5A CYFIP2 DDX17 DDX39A DDX47 DDX50 DENND4C DHX57 DMXL2 DNAJA2 DNAJC15 DNAJC6 DPF1 DUSP1 DYNC1LI1 DYNLL2 DYNLT3 EAF2 EFR3B EID3 EIF1B ELAVL2 ELMO1 ELOVL7 ENO2 EPC2 EXT1 FBN2 FDX2 FERMT1 FERMT2 FGD6 FGFR2 FIGN FUBP1 GAB2 GABPB2 GDI1 GFPT2 GNAQ GNG10 GRAP GRK3 H1-5 H2AZ2 HARS1 HDAC1 HDAC2 HDAC5 HES1 HK1 HNRNPH1 HSP90AA1 HSPA2 HYCC1 IMPDH1 INTS6L IRS1 IRS2 ITGA7 KHSRP KLHDC8B LPP MAGOHB MAN1A1 MBD2 MBNL2 MEF2A MIB2 MORF4L2 MTCH1 MYBL1 MYC MYH10 NABP1 NCKAP1 NCKAP1L NCOR2 NDEL1 NFE2L3 NIPAL3 NMNAT3 NMT2 NRAS NUDT16 NXT2 PABIR2 PAPSS2 PARD6G PARVB PBX1 PCGF5 PCYT1B PDS5A PEF1 PFN2 PIAS3 PIK3CB PMM1 POC1B PPIC PPP1CA PPP2R2D PRDX2 PRKACB PRKAR1B PTDSS2 PTK2B PTPRK RAB1A RAB5A RAB8B RAC1 RARS1 RBM26 RHEBL1 RHOC RIPK2 RMND5B ROCK2 RPL22 RPP25 RRAGB RRAGD RRP1B SAMD4A SAXO2 SCD5 SEC23A SEMA3C SFXN3 SHB SKAP2 SLC20A2 SLC25A37 SLC35A2 SLC7A2 SLC7A8 SMAD6 SMARCA1 SMARCA2 SMARCA4 SNAI1 SNAP25 SNRPA SNRPB2 SPTSSB SSH1 STAG2 STEAP2 STEAP3 STRIP2 STT3B STX1B STXBP1 TBL1X TCF7L1 TGIF2 TIA1 TIMM17B TMBIM1 TMEM167B TRA2A TTC7B UACA UAP1L1 UBE2D2 VAPB VPS26B VPS4A VPS4B VRK2 XYLT1 YBX3 YTHDF3 ZBTB48 ZFP36L1 ZFP36L2 ZNF516 ZNF526 ZNF532

Column: pgen.1008466.s004.csv--A2_ensembl
Genes (235): ACO1 ACTG1 ACTR1B ACTR3B ADSS1 AGPAT2 ANKHD1 ANKRD12 AP1M2 ARF3 ARF5 ARHGAP21 ARHGAP29 ARHGEF6 ARID1A ARL4A ASF1A ATP2C2 ATP6V0A1 ATP6V1C2 B4GALT1 BCL2L1 BCL3 BIRC3 BRD3 BTF3L4 BTRC CAB39L CAND2 CAP2 CCNB2 CCND2 CCND3 CCNE2 CCNL2 CDC25A CDC25B CDC50B CDK19 CDK4 CDK6 CDS1 CEP85L CFL2 CHCHD6 CHMP1B CHMP4C CHPT1 CORO1B COX6B2 CRKL CSNK1E CTPS2 CYB5A CYFIP2 DDX17 DDX39A DDX47 DDX50 DENND4C DHX57 DMXL2 DNAJA2 DNAJC15 DNAJC6 DPF1 DUSP1 DYNC1LI1 DYNLL2 DYNLT3 EAF2 EFR3B EID3 EIF1B ELAVL2 ELMO1 ELOVL7 ENO2 EPC2 EXT1 FBN2 FDX2 FERMT1 FERMT2 FGD6 FGFR2 FIGN FUBP1 GAB2 GABPB2 GDI1 GFPT2 GNAQ GNG10 GRAP GRK3 H1-5 H2AZ2 H2BC4 HARS1 HDAC1 HDAC2 HDAC5 HES1 HK1 HNRNPH1 HSP90AA1 HSPA2 HYCC1 IMPDH1 INTS6L IRS1 IRS2 ITGA7 KHSRP KLHDC8B LPP MAGOHB MAN1A1 MBD2 MBNL2 MEF2A MIB2 MORF4L2 MTCH1 MYBL1 MYC MYH10 NABP1 NCKAP1 NCKAP1L NCOR2 NDEL1 NFE2L3 NIPAL3 NMNAT3 NMT2 NRAS NUDT16 NXT2 PABIR2 PAPSS2 PARD6G PARVB PBX1 PCGF5 PCYT1B PDS5A PEF1 PFN2 PIAS3 PIK3CB PMM1 POC1B PPIC PPP1CA PPP2R2D PRDX2 PRKACB PRKAR1B PTDSS2 PTK2B PTPRK RAB1A RAB5A RAB8B RAC1 RARS1 RBM26 RHEBL1 RHOC RIPK2 RMND5B ROCK2 RPL22 RPP25 RRAGB RRAGD RRP1B SAMD4A SAXO2 SCD5 SEC23A SEMA3C SFXN3 SHB SKAP2 SLC20A2 SLC25A37 SLC35A2 SLC7A2 SLC7A8 SMAD6 SMARCA1 SMARCA2 SMARCA4 SNAI1 SNAP25 SNRPA SNRPB2 SPTSSB SSH1 STAG2 STEAP2 STEAP3 STRIP2 STT3B STX1B STXBP1 TBL1X TCF7L1 TGIF2 TIA1 TIMM17B TMBIM1 TMEM167B TRA2A TTC7B UACA UAP1L1 UBE2D2 VAPB VPS26B VPS4A VPS4B VRK2 XYLT1 YBX3 YTHDF3 ZBTB48 ZFP36L1 ZFP36L2 ZNF516 ZNF526 ZNF532

Column: pgen.1008466.s005.csv--A1; pgen.1008466.s005.csv--A1_ensembl
Caption: where A1 is essential compared to those where A1 is not essential (S2B Fig, **S5 Table**)  Same as S4 Table but for the putative synthetic lethal pairs identified from the full list of paralog pairs that involve a sometimes essential gene.(CSV)  Click here for additional data file
Genes (301): ABCG1 ACO2 ACTB ACTG1 ACTR1A ACTR3 ADCY3 ADSS2 AGPAT1 ANKRD11 AP1M1 ARF1 ARF4 ARF6 ARHGAP45 ARHGEF7 ARID1B ARL4D ASF1B ATL2 ATP1B3 ATP2B1 ATP2C1 ATP6V0A2 ATP6V1C1 AZIN1 B4GALT3 BCL2 BIRC2 BRD2 BTF3 CA7 CAB39 CAND1 CAP1 CCNB1 CCND1 CCND2 CCND3 CCNE1 CCNL1 CDC25A CDC25B CDH1 CDH2 CDK4 CDK6 CDK8 CDS2 CEP85 CEPT1 CERS2 CES4A CFL1 CHCHD3 CHKA CHMP1A CHMP4B CNN2 CORO1A CORO6 COX6B1 CPAMD8 CRK CSNK1D CTPS1 CYB5B CYFIP1 DDX21 DDX28 DDX39B DDX5 DENND4A DHX29 DIAPH1 DMXL1 DNAJA1 DNAJB11 DNAJB6 DNAJC19 DNM1L DOCK6 DPF2 DUSP22 DUSP4 DYNC1LI2 DYNLL1 DYNLT1 EAF1 EFR3A EIF1 ELAVL1 ELMO2 ENO1 EXTL1 FBN3 FBXW11 FERMT1 FERMT2 FGD5 FGFR1 FGFR3 FLI1 FLVCR1 FOXA1 FOXD3 FUBP1 FURIN GAB1 GABPB1 GAK GDI2 GFPT1 GNA11 GNG5 GPX4 GRB2 GRK2 H1-4 H2AZ1 H2BC12 HDAC1 HDAC2 HDAC4 HDAC7 HK2 HNRNPF HSD17B11 HSP90AB1 HSPA14 HSPA8 HTRA2 HYCC2 IGF2BP1 IMPDH2 INTS6 IREB2 IRF4 IRF8 IRS1 ITGA3 ITGA4 ITGA9 ITGB1 KCNJ4 KCTD10 KEAP1 KHSRP KLF5 KLHL12 KRAS LPAR2 LPCAT3 MAGOH MAN1A2 MBD3 MBNL1 ME2 MEF2D MIB1 MORF4L1 MTA2 MTCH2 MTMR9 MYB MYBL2 MYCN MYH9 NABP2 NCKAP1 NCKAP1L NCOR1 NDE1 NFE2L1 NMNAT1 NMT1 NRAS NSMCE4A NUDT16L1 NXT1 OSBPL7 PABIR1 PAK2 PAPSS1 PARVA PAX8 PBX2 PCGF3 PCYT1A PDCD6 PDS5B PFN1 PIAS1 PIK3CA PMM2 POC1A PPIH PPIL1 PPP1CA PPP1CC PPP2R2A PRDX1 PRKACA PRKAR1A PTBP1 PTDSS1 PTK2 PTP4A2 PTPRU PXN RAB10 RAB13 RAB1B RAB5C RAB6A RAB7A RAC1 RAP2A RARS2 RHEB RHOA RHOF RMND5A ROCK1 RPL22L1 RPP25L RRAGA RRAGC RRP1 RXRA SAMD4B SAXO1 SCD SEC23B SFXN1 SH3GL1 SHE SIPA1 SLC16A1 SLC16A3 SLC16A5 SLC1A5 SLC20A1 SLC25A28 SLC25A42 SLC2A1 SLC35A1 SLC38A2 SLC4A5 SLC4A7 SLC7A1 SLC7A5 SMAD7 SMARCA2 SMARCA4 SMARCA5 SNAP23 SNRPA SNRPB2 SPTSSA SSH2 STAG1 STEAP3 STRIP1 STX4 STXBP3 SYNGR1 TAP1 TBL1XR1 TCF7L2 TFDP1 TGIF1 TIAL1 TIGD1 TIMM17A TLE3 TMED5 TNS2 TPM4 TRA2B TRIP6 TSLIG3B TTC7A TUBB4B TXNRD1 UAP1 UBE2D3 VAPA VPS26A VPS4A VPS4B VRK1 XYLT2 YBX1 YTHDF2 ZBTB17 ZFP36L1 ZFP36L2 ZNF217 ZNF574 ZNF687

Column: pgen.1008466.s005.csv--A2
Genes (359): ABCG2 ACO1 ACTC1 ACTG1 ACTR1B ACTR3B ADCY6 ADSS1 AGPAT2 AJUBA ANKRD12 AP1M2 AP2M1 ARF3 ARF4 ARF5 ARHGAP29 ARHGEF6 ARID1A ARL3 ARL4A ARL4C ASF1A ATL3 ATP1A1 ATP1B1 ATP2B4 ATP2C2 ATP6V0A1 ATP6V1C2 AZIN2 B4GALT1 B4GALT5 BCL2L1 BCL2L2 BIRC3 BRD3 BTF3L4 BTRC CA12 CAB39L CAND2 CAP2 CCNB2 CCND1 CCND2 CCND3 CCNE2 CCNL2 CD109 CDC25A CDC25B CDC42BPA CDC42BPB CDH1 CDH2 CDH3 CDK1 CDK19 CDK2 CDK4 CDK6 CDS1 CEP85L CERS4 CES2 CFL2 CHCHD6 CHMP1B CHMP4A CHMP4C CHPT1 CNN1 CORO1B CORO1C COX6B2 CRKL CSNK1E CTPS2 CYB5A CYFIP2 DDX17 DDX39A DDX47 DDX50 DENND4C DHRS7 DHX57 DIAPH3 DMXL2 DNAJA1 DNAJA2 DNAJA4 DNAJB11 DNAJB4 DNAJC15 DNAJC6 DOCK9 DPF1 DSTN DUSP1 DUSP3 DYNC1LI1 DYNLL2 DYNLT3 EAF2 EFR3B EID3 EIF1B ELAVL2 ELMO1 ELMO3 ENO2 ENO3 ETNK2 ETS1 EXT1 FBN2 FERMT1 FERMT2 FERMT3 FGD6 FGFR1 FGFR2 FGFR3 FOXD1 FOXL1 FUBP1 GAB2 GABPB2 GDI1 GFPT2 GNAQ GNG10 GNG12 GPX2 GRAP GRAP2 GRAPL GRK3 GRK4 GRK5 GRSF1 GSR H1-5 H2AZ2 H2BC11 H2BC15 HDAC1 HDAC2 HDAC5 HDAC9 HK1 HNRNPH1 HSP90AA1 HSPA1A HSPA1B HSPA1L HSPA2 HSPA5 HTRA1 HYCC1 IGF2BP2 IMPDH1 INTS6L IRF6 IRS2 ITGA3 ITGA6 ITGA7 ITGAV ITGB3 JRK KATNAL1 KATNAL2 KCNJ16 KCTD13 KHSRP KLF12 KLF2 KLHL18 KLHL5 LPAR3 LPP LPXN MAGOHB MAN1A1 MBD2 MBNL2 MBOAT2 ME1 MEF2A MIB2 MORF4L2 MRAS MTA3 MTCH1 MTMR1 MX2 MYBL1 MYC MYH10 NABP1 NCKAP1 NCKAP1L NCOR2 NDEL1 NFE2L3 NMNAT3 NMT2 NRAS NUDT16 NXT2 OSBPL1A PABIR2 PABIR3 PAK1 PAPSS2 PARVB PAX3 PAX9 PBX1 PCGF5 PCSK6 PCYT1B PDS5A PEF1 PFN2 PIAS3 PIK3CB PIK3CD PMM1 POC1B PPIC PPP1CA PPP1CB PPP2R2D PRDX2 PRKACB PRKAR1B PTBP2 PTDSS2 PTK2B PTP4A1 PTPRF PTPRK PTPRM RAB12 RAB17 RAB1A RAB23 RAB27B RAB34 RAB3A RAB5A RAB6B RAB8B RAP2B RARS1 RHEBL1 RHOB RHOC RHOH RMND5B RND3 ROCK2 RPL22 RPP25 RRAGB RRAGD RRAS RRAS2 RRP1B RXRB SAMD4A SAXO2 SCD5 SEC23A SFXN3 SH3GL3 SHB SIPA1L3 SLC16A1 SLC16A12 SLC16A3 SLC16A5 SLC1A3 SLC20A2 SLC25A37 SLC25A43 SLC2A14 SLC2A3 SLC35A3 SLC35A4 SLC38A1 SLC49A4 SLC4A3 SLC4A4 SLC4A7 SLC4A8 SLC7A10 SLC7A2 SLC7A8 SMAD3 SMAD6 SMAD9 SMARCA1 SMARCA2 SMARCA4 SNAP25 SNRPA SNRPB2 SPTSSB SSH1 STAG2 STEAP1 STEAP2 STRIP2 STX1B STX2 STXBP1 SYNGR2 TAGLN2 TAP2 TBL1X TCF7L1 TFDP2 TGIF2 TIA1 TIMM17B TLE1 TMED7 TNS3 TPM2 TRA2A TSLIG3C TTC7B TUBB TUBB2A TUBB2B UAP1L1 UBE2D2 UBE2E2 VAPB VPS26B VPS4A VPS4B VRK2 VRK3 WTIP XYLT1 YBX3 YTHDF3 ZBTB48 ZFP36L1 ZFP36L2 ZNF516 ZNF526 ZNF532

Column: pgen.1008466.s005.csv--A2_ensembl
Genes (360): ABCG2 ACO1 ACTC1 ACTG1 ACTR1B ACTR3B ADCY6 ADSS1 AGPAT2 AJUBA ANKRD12 AP1M2 AP2M1 ARF3 ARF4 ARF5 ARHGAP29 ARHGEF6 ARID1A ARL3 ARL4A ARL4C ASF1A ATL3 ATP1A1 ATP1B1 ATP2B4 ATP2C2 ATP6V0A1 ATP6V1C2 AZIN2 B4GALT1 B4GALT5 BCL2L1 BCL2L2 BIRC3 BRD3 BTF3L4 BTRC CA12 CAB39L CAND2 CAP2 CCNB2 CCND1 CCND2 CCND3 CCNE2 CCNL2 CD109 CDC25A CDC25B CDC42BPA CDC42BPB CDH1 CDH2 CDH3 CDK1 CDK19 CDK2 CDK4 CDK6 CDS1 CEP85L CERS4 CES2 CFL2 CHCHD6 CHMP1B CHMP4A CHMP4C CHPT1 CNN1 CORO1B CORO1C COX6B2 CRKL CSNK1E CTPS2 CYB5A CYFIP2 DDX17 DDX39A DDX47 DDX50 DENND4C DHRS7 DHX57 DIAPH3 DMXL2 DNAJA1 DNAJA2 DNAJA4 DNAJB11 DNAJB4 DNAJC15 DNAJC6 DOCK9 DPF1 DSTN DUSP1 DUSP3 DYNC1LI1 DYNLL2 DYNLT3 EAF2 EFR3B EID3 EIF1B ELAVL2 ELMO1 ELMO3 ENO2 ENO3 ETNK2 ETS1 EXT1 FBN2 FERMT1 FERMT2 FERMT3 FGD6 FGFR1 FGFR2 FGFR3 FOXD1 FOXL1 FUBP1 GAB2 GABPB2 GDI1 GFPT2 GNAQ GNG10 GNG12 GPX2 GRAP GRAP2 GRAPL GRK3 GRK4 GRK5 GRSF1 GSR H1-5 H2AZ2 H2BC11 H2BC15 H2BC4 HDAC1 HDAC2 HDAC5 HDAC9 HK1 HNRNPH1 HSP90AA1 HSPA1A HSPA1B HSPA1L HSPA2 HSPA5 HTRA1 HYCC1 IGF2BP2 IMPDH1 INTS6L IRF6 IRS2 ITGA3 ITGA6 ITGA7 ITGAV ITGB3 JRK KATNAL1 KATNAL2 KCNJ16 KCTD13 KHSRP KLF12 KLF2 KLHL18 KLHL5 LPAR3 LPP LPXN MAGOHB MAN1A1 MBD2 MBNL2 MBOAT2 ME1 MEF2A MIB2 MORF4L2 MRAS MTA3 MTCH1 MTMR1 MX2 MYBL1 MYC MYH10 NABP1 NCKAP1 NCKAP1L NCOR2 NDEL1 NFE2L3 NMNAT3 NMT2 NRAS NUDT16 NXT2 OSBPL1A PABIR2 PABIR3 PAK1 PAPSS2 PARVB PAX3 PAX9 PBX1 PCGF5 PCSK6 PCYT1B PDS5A PEF1 PFN2 PIAS3 PIK3CB PIK3CD PMM1 POC1B PPIC PPP1CA PPP1CB PPP2R2D PRDX2 PRKACB PRKAR1B PTBP2 PTDSS2 PTK2B PTP4A1 PTPRF PTPRK PTPRM RAB12 RAB17 RAB1A RAB23 RAB27B RAB34 RAB3A RAB5A RAB6B RAB8B RAP2B RARS1 RHEBL1 RHOB RHOC RHOH RMND5B RND3 ROCK2 RPL22 RPP25 RRAGB RRAGD RRAS RRAS2 RRP1B RXRB SAMD4A SAXO2 SCD5 SEC23A SFXN3 SH3GL3 SHB SIPA1L3 SLC16A1 SLC16A12 SLC16A3 SLC16A5 SLC1A3 SLC20A2 SLC25A37 SLC25A43 SLC2A14 SLC2A3 SLC35A3 SLC35A4 SLC38A1 SLC49A4 SLC4A3 SLC4A4 SLC4A7 SLC4A8 SLC7A10 SLC7A2 SLC7A8 SMAD3 SMAD6 SMAD9 SMARCA1 SMARCA2 SMARCA4 SNAP25 SNRPA SNRPB2 SPTSSB SSH1 STAG2 STEAP1 STEAP2 STRIP2 STX1B STX2 STXBP1 SYNGR2 TAGLN2 TAP2 TBL1X TCF7L1 TFDP2 TGIF2 TIA1 TIMM17B TLE1 TMED7 TNS3 TPM2 TRA2A TSLIG3C TTC7B TUBB TUBB2A TUBB2B UAP1L1 UBE2D2 UBE2E2 VAPB VPS26B VPS4A VPS4B VRK2 VRK3 WTIP XYLT1 YBX3 YTHDF3 ZBTB48 ZFP36L1 ZFP36L2 ZNF516 ZNF526 ZNF532
